Paper: PMC8477535 (part 18 of 25)
Gene lists read by software from the paper's tables and supplementary files (Rummagene). Names were converted to human gene symbols, whatever the organism studied; row order is not kept.

Column: 12943_2021_1419_MOESM23_ESM.xlsx-C9_KC-2-Unnamed_0; 12943_2021_1419_MOESM23_ESM.xlsx-C9_KC-2-Gene
Caption: chemokines CCL17 and CCL18, LTB, and TMSB4X (Thymosin beta-4) compared to nonlesional MF (Table S**22**)  Additional file 23: Table S22
Genes (465): ABLIM1, ACP5, ACTB, ADRB2, AHNAK, AHNAK2, AKAP9, AKR1B10, ALDH3A2, ALDOA, ANGPTL4, ANKRD12, ANKRD37, AP2S1, APOD, APOE, AQP3, AREG, ARHGDIB, ARL6IP1, ARLN, ARPC1B, ARPC3, ARPC5L, ATOX1, ATP2B4, ATP5F1E, ATP5MC3, ATP5ME, ATP5MF, ATP5MG, ATP5MJ, ATP5MK, ATP5PF, ATP6V1G1, BNIPL, BRD2, BTG1, BTG2, C1S, CA2, CALML3, CALML5, CALR, CAPNS2, CARHSP1, CBR1, CCDC124, CCDC186, CCL18, CCL19, CCL2, CCND1, CCNL1, CD24, CD47, CD55, CD63, CD74, CDC42EP1, CDH3, CDHR1, CDKN1A, CFL1, CHD1, CHD2, CHI3L2, CHP2, CKS2, CLDN1, CLEC2A, CLEC7A, CLIC3, CLK1, CNFN, CNN2, CNN3, COL17A1, COL6A2, COX5A, COX5B, COX6A1, COX6B1, COX6C, COX7A2, COX7B, COX7C, COX8A, COXFA4, COXFA4L3, CRABP2, CRIP1, CRIP2, CST3, CSTA, CSTB, CTNNBIP1, CTSB, CTSC, CTSL, CXCL14, CYBA, CYP3A5, CYP4B1, DAPL1, DDIT4, DDX17, DDX3X, DLX5, DMKN, DNAJA1, DNAJB4, DSC1, DSC2, DSG1, DSG3, DSP, DST, DUOXA1, EEF1A1, EEF2K, EGFR, EIF4A2, EIF4EBP1, ELOB, ELOVL1, EMP1, ENO1, EPHB6, EPHX3, EPPK1, ERRFI1, ETHE1, ETS2, EXOC3, EXOSC7, EXPH5, F2R, FABP5, FKBP1A, FOSB, FUS, FXYD5, GADD45B, GALNT1, GAN, GAPDH, GATA3, GATB, GFUS, GGCT, GGH, GJA1, GJB2, GJB6, GMNN, GNAI1, GOLGA4, GOLGB1, GPBP1, GPI, GPNMB, GPR15LG, GPX3, GSTP1, GTF2B, H2AJ, H2AZ1, HBP1, HERPUD1, HEXIM1, HIGD1A, HLA-DPA1, HLA-DPB1, HLA-DQA1, HLA-DQB1, HLA-DRA, HLA-DRB1, HM13, HMGB2, HNRNPH1, HOPX, HSP90AB1, HSPA2, HSPA5, HSPD1, HSPH1, ID1, ID2, ID3, IER2, IFI27L2, IFITM1, IFITM2, IFITM3, IFRD1, IGFL1, IGSF8, INTS6, IRF1, IRF6, IRS2, ITM2A, ITM2B, ITPRID2, IVL, IVNS1ABP, KDM5A, KDM6B, KLC3, KLF4, KLF5, KLK10, KLK11, KLK7, KMT2C, KRT1, KRT10, KRT14, KRT15, KRT16, KRT17, KRT2, KRT5, KRT6A, KRT6B, KRT6C, LAD1, LAMTOR4, LDAF1, LDHA, LDHB, LGALS3, LGALS7, LITAF, LMO4, LONRF1, LSP1, LTB4R2, LTF, LUC7L3, LURAP1L, LY6D, LY6G6C, MAFB, MFSD2A, MGP, MGST2, MICOS10, MIDN, MIF, MPHOSPH6, MPZL2, MRPL41, MT-ND2, MT-ND4L, MT1X, MT2A, MT4, MUCL1, MYC, MYCBP2, MYL9, MYLIP, N4BP2L2, NAB1, NACA, NCCRP1, NDUFA1, NDUFB9, NDUFS5, NECTIN1, NECTIN4, NFE2L2, NFIC, NFKBIA, NFKBIZ, NOP53, NOTCH3, NR4A1, NR4A2, NUMA1, NUPR1, OVOL1, P4HB, PCF11, PDCD4, PDZK1IP1, PEBP1, PFN1, PGAM1, PGK1, PHLDA2, PI3, PIK3C2G, PKM, PKP1, PLAT, PLK2, PLSCR3, PMAIP1, PNRC1, PNRC2, POLR2A, POLR2I, POLR2L, PPIB, PPIC, PPP1R10, PRSS22, PRSS3, PRSS53, PSAT1, PSME2, PTGES, PTGS1, PTP4A1, PTP4A3, PTPN13, PTPRF, PTPRZ1, RAB11A, RAB38, RACK1, RAPGEFL1, REL, RHCG, RHOA, RNF144B, ROMO1, RORA, RPL10, RPL10A, RPL11, RPL12, RPL13, RPL13A, RPL18, RPL19, RPL3, RPL5, RPL6, RPL7, RPL7A, RPL8, RPL9, RPLP0, RPS2, RPS27, RPS29, RPS3, RPS3A, RPS4X, RPS4Y1, RPS5, RPS6, RPS7, RPS8, RSRP1, RXRA, S100A10, S100A11, S100A13, S100A16, S100A2, S100A6, S100A7, S100A7A, S100A8, S100A9, SAP18, SBSN, SCD, SCEL, SDC4, SEC61G, SELENOK, SELENOP, SERF2, SERPINB1, SERPINB13, SERPINB2, SERPINB3, SERPINB4, SERPING1, SERTAD1, SGK1, SH3BGRL3, SH3BP2, SLC38A1, SLC38A2, SLIRP, SLPI, SMG1, SOD1, SOD2, SOX4, SPINK5, SPRR1A, SPRR1B, SPRR2A, SPRR2D, SPRR2E, SPSB3, SQLE, SRSF11, STEAP4, SUB1, SULT2B1, SYNE2, SYNGR2, TACC2, TAX1BP3, TCHP, TENT5A, TGIF1, TGM1, THEM5, TIMM8B, TIMP1, TIPARP, TLE4, TMED9, TMEM258, TMEM45A, TMEM45B, TMPRSS4, TMSB10, TNFAIP3, TNFSF10, TOB1, TOB2, TPI1, TPPP3, TRAPPC5, TRAPPC6A, TSC22D1, TUBA1A, TUBB6, TUFT1, TUT4, TXN, TXNDC17, TXNIP, TYMP, UBB, UQCR10, UQCR11, UQCRFS1, UQCRH, UQCRQ, UTRN, VIM, VPS36, VSNL1, WDR47, WNK1, WSB1, YME1L1, YWHAQ, ZC3H12A, ZFAND5, ZFP36L1, ZFP36L2, ZKSCAN1

Column: 12943_2021_1419_MOESM23_ESM.xlsx-C10_KC-3-Unnamed_0; 12943_2021_1419_MOESM23_ESM.xlsx-C10_KC-3-Gene
Caption: chemokines CCL17 and CCL18, LTB, and TMSB4X (Thymosin beta-4) compared to nonlesional MF (Table S**22**)  Additional file 23: Table S22
Genes (460): ACTN1, ADIRF, ADRB2, AHNAK2, AKAP9, ALDH3A1, ALDH3A2, ANGPTL4, ANKRD37, ANXA1, ANXA5, AP2S1, APOD, AREG, ARHGDIA, ARHGDIB, ARL4A, ARL4C, ARL4D, ARL6IP1, ARPC1B, ARPC3, ASPN, ATF3, ATOX1, ATP5F1B, ATP5F1E, ATP5MC1, ATP5MC3, ATP5ME, ATP5MF, ATP5MG, ATP5MJ, ATP5MK, ATP5PD, ATP5PF, B2M, BMP2, BRD2, BSG, BTG1, BTG2, C1QTNF1, C1R, C1S, CACNB4, CALR, CAPNS2, CBR1, CCL18, CCL2, CCL27, CCND1, CCND2, CD151, CD47, CD52, CD55, CD63, CD74, CD99, CDC42EP1, CDCA7L, CDH3, CDHR1, CDKN1A, CFD, CFL1, CIMAP1B, CISD1, CKS2, CLCA2, CLDN1, CLEC2A, COL17A1, COL3A1, COL6A1, COL6A2, COPS9, CORO1A, CORO1B, COX5B, COX6A1, COX6B1, COX6C, COX7A2, COX7B, COX7C, COX8A, COXFA4, COXFA4L2, CRABP2, CRYAB, CST3, CSTB, CTSB, CTSC, CTSD, CYBA, CYBRD1, DAAM1, DBI, DCN, DDX17, DLX2, DMKN, DNAJA1, DSC1, DSC2, DSG1, DSP, DST, EEF1A1, EFEMP1, EGLN3, EHF, EIF2S2, EIF3E, ELOB, EMP1, EMP2, EMP3, ENO1, EPHB6, ERRFI1, ETHE1, EXPH5, EZR, FABP5, FABP7, FBXW7, FGFR3, FHL2, FKBP1A, FOSB, FRMD4A, FXYD3, FXYD5, GAPDH, GEM, GJB2, GOLGA4, GPBP1, GPI, GPNMB, GPX4, GSDMD, GSN, GSTM3, GSTO1, GSTP1, GTF2B, H1-4, H2AZ1, H3-3B, H4C3, HBP1, HERPUD1, HEXIM1, HLA-A, HLA-B, HLA-C, HLA-DPA1, HLA-DPB1, HLA-DQA1, HLA-DQB1, HLA-DRA, HLA-DRB1, HLA-F, HOPX, HSP90AB1, HSPA1B, HSPA2, HSPH1, ID1, ID2, ID3, IFI27, IFI27L2, IFI35, IFITM1, IFITM2, IFITM3, IFRD1, IGFBP3, IGFBP6, IL18, IL1R2, IL20RB, IL32, IRF6, ITGA2, ITM2B, ITPRID2, KITLG, KLC3, KLF4, KLF5, KLK11, KLK5, KMT2E, KREMEN2, KRT1, KRT10, KRT14, KRT15, KRT16, KRT17, KRT2, KRT31, KRT6A, KRT6B, KRT6C, KRTCAP2, LAMB4, LDAF1, LDHB, LGALS1, LGALS3, LGALS3BP, LGALS7, LMO4, LONRF1, LSM7, LSP1, LTF, LUC7L3, LY6D, LY6E, MAFB, MATN2, MEF2A, MGP, MICOS10, MICOS13, MIF, MOXD1, MRPL41, MRPL52, MSN, MT-ND3, MT-ND4L, MT-ND5, MT-ND6, MT1E, MT1G, MT1M, MT2A, MTLN, MYC, MYH9, MYL9, MYLIP, NAB1, NACA, NCOA7, NDUFA1, NDUFA13, NDUFA6, NDUFB1, NDUFB2, NDUFB3, NDUFB4, NDUFB7, NDUFC1, NDUFS5, NDUFS6, NFIC, NOP10, NOP53, NOTCH1, NR4A1, NR4A2, NUCB1, NUPR1, OST4, P4HB, PCF11, PDCD4, PDPN, PDZK1IP1, PEBP1, PERP, PET100, PFN1, PGAM1, PHLDA2, PLAU, PLIN2, PLK2, PNRC1, POLH, POLR2I, POLR2L, POMP, POSTN, PPIB, PPP1CA, PPP1R10, PPT1, PSMB10, PSMB3, PSMB8, PSMB9, PSME1, PSME2, PTP4A1, PTPRC, PTPRCAP, PTPRZ1, RAC2, RAN, RBIS, RBX1, RNASE1, RNF19A, ROMO1, RORA, RPL10, RPL13, RPL13A, RPL23A, RPL27, RPL27A, RPL28, RPL3, RPL34, RPL35, RPL35A, RPL36, RPL36AL, RPL37, RPL37A, RPL38, RPL39, RPL41, RPL5, RPL6, RPL7, RPL7A, RPL8, RPL9, RPLP0, RPLP2, RPS2, RPS21, RPS25, RPS27, RPS28, RPS29, RPS3A, RPS4X, RPS4Y1, RPS5, RPS6, RSRP1, S100A11, S100A13, S100A16, S100A2, S100A4, S100A6, S100A7, S100A8, S100A9, SEC61G, SELENOM, SELENOW, SEM1, SERF2, SERPINB1, SERPINB13, SERPINB2, SERPINB3, SERPINB4, SERPINB7, SERPINF1, SERPING1, SERTAD1, SESN3, SH3BGRL3, SH3PXD2A, SHISA5, SLC1A5, SLC2A3, SLC38A2, SLIRP, SNCA, SNRPD1, SNRPE, SNRPF, SNRPG, SOD2, SOX15, SPARCL1, SPINK5, SPON2, SQOR, SRGN, STING1, STMN1, SUB1, SYNGR2, SYT8, TAGLN, TAPBP, TENT5A, TENT5B, TFAP2C, TGFBI, TGIF1, TIMM13, TIMM8B, TIMP1, TIPARP, TKT, TLE4, TM4SF1, TMA7, TMEM258, TMSB10, TMSB4X, TNC, TNFAIP2, TNFRSF12A, TNFRSF18, TNFSF10, TOB1, TOB2, TPI1, TPM3, TPPP3, TRA2A, TRMT112, TUBB2A, TUBB6, TUFT1, TXN, TXNDC17, TXNIP, TYMP, UBA52, UBB, UBE2B, UBE2L6, UBL5, UQCR10, UQCR11, UQCRB, UQCRFS1, UQCRH, UQCRQ, VIM, VSIG8, VSNL1, WNK1, WSB1, YME1L1, ZFP36L1, ZFP36L2

Column: 12943_2021_1419_MOESM23_ESM.xlsx-C11_TC-3_NK-Unnamed_0; 12943_2021_1419_MOESM23_ESM.xlsx-C11_TC-3_NK-Gene
Caption: chemokines CCL17 and CCL18, LTB, and TMSB4X (Thymosin beta-4) compared to nonlesional MF (Table S**22**)  Additional file 23: Table S22
Genes (194): AHNAK, ALOX5AP, ANKRD10, ANXA1, ANXA2, AREG, ARL4C, ATF3, ATP5F1A, ATP5F1D, ATP6V0C, BST2, C12orf75, CALM1, CAST, CAT, CAV1, CCL3, CCL4, CCL4L2, CCL5, CCNI, CD74, CD82, CD8A, CDKN1A, CIRBP, CKS2, CLDND1, CLIC1, CMC1, COTL1, CREM, CRTAM, CSRNP1, CST7, CYBA, DAZAP2, DCN, DMKN, DNAJA1, DNPH1, DSP, DYNLL1, EEF1A1, EEF1G, EEF2, EIF3D, EIF3L, EIF4B, EMP3, EVL, FABP5, FCMR, FGFBP2, FKBP1A, FKBP8, FOS, FOSB, FOSL2, FTH1, FTL, GLRX, GLUD1, GNB2, GNG2, GZMA, GZMB, GZMH, GZMM, H1-3, H3-3B, HIF1A, HLA-DMA, HLA-DQA1, HLA-DRA, HMGN2, HNRNPA1, HNRNPC, HNRNPD, HSP90AA1, HSP90AB1, ICAM3, IFI27, IFITM1, IFITM2, IFITM3, IFNG, IGFLR1, IL16, IL32, IL7R, INSIG1, ISG15, ITM2C, JAK1, JUN, KLF6, KLRC1, KRT1, KRT10, KRT15, KRT16, KRT6A, KRTDAP, LDHB, LGALS1, LGALS3, LGALS7B, LIMD2, LMNA, LTB, LY6E, LYST, MAP1LC3B, MCL1, MCM5, MT-ND2, MT-ND4L, MT-ND6, MYADM, MYL12A, MYL6, NFE2L2, NFKBIA, NKG7, NOP53, NR4A2, NUCB2, PABPC1, PDE4B, PERP, PGAM1, PHB2, PHLDA1, PIM2, PKM, PNRC1, PRELID1, PTGER4, RAB11B, REX1BD, RGCC, RHOC, RIPOR2, RPL13, RPL23A, RPL27, RPL27A, RPL3, RPL4, RPLP1, RPLP2, RPS16, RPS18, RPS25, S100A10, S100A11, S100A2, S100A4, S100A6, S100A7, S100A8, S100A9, SAMSN1, SELENOH, SELENOK, SELL, SERTAD1, SFXN1, SH3BGRL3, SIRPG, SPON2, SRP9, SRSF2, SRSF5, TAGAP, TCF25, TCF7, TENT5C, TIPARP, TMED9, TNF, TNFRSF9, TUBA1B, TUBB, UBB, VPS37B, XCL1, XCL2, ZFP36L2, ZNF331, ZNF428, ZYX

Column: 12943_2021_1419_MOESM23_ESM.xlsx-C12_EC-2-Unnamed_0; 12943_2021_1419_MOESM23_ESM.xlsx-C12_EC-2-Gene
Caption: chemokines CCL17 and CCL18, LTB, and TMSB4X (Thymosin beta-4) compared to nonlesional MF (Table S**22**)  Additional file 23: Table S22
Genes (195): ACTR3, ANXA2, ANXA5, APLNR, ARHGDIB, ATF3, ATP1B3, ATP5F1B, ATP5F1E, ATP5ME, B2M, BCAM, BST2, BTG2, C1S, CAV1, CAVIN3, CCDC85B, CCL14, CCL17, CCL18, CCN2, CD34, CD44, CD59, CDKN1A, CFL1, CH25H, CLU, COL18A1, COL4A1, COL4A2, COL6A1, COL6A2, COX5A, CRIP1, CRIP2, CSF2RB, CSRP2, CST3, CTHRC1, CTSB, CTSL, CXCL12, CYBA, CYTL1, DEPP1, DMKN, DNAJA1, EDN1, EFNA1, EGR1, EIF4G2, EMP3, ENG, ENO1, ENTPD1, EPAS1, FABP5, FAM13C, FBN1, FILIP1L, FKBP1A, FN1, FOSB, FSTL1, FTH1, GADD45B, GADD45GIP1, GIMAP7, GRN, H3-3B, HIF1A, HLA-C, HLA-DMA, HLA-DPA1, HLA-DQA1, HLA-DRA, HLA-DRB1, HLA-E, HSP90AB1, HSPG2, ICAM1, ID1, IER3, IFI27, IFI44L, IFI6, IFITM1, IGFBP7, IRF1, ITM2A, ITM2B, JUN, KLF2, KRT1, KRT10, KRT14, KRT15, KRT16, KRT2, KRT5, KRT6A, KRT6B, KRTDAP, LAMB1, LDHB, LGALS1, LGALS3, LGALS7, LGALS9, LTC4S, LUC7L3, LY6E, LYZ, MGLL, MGP, MPHOSPH8, MRPL33, MRPL41, MT-ND2, MT-ND3, MT-ND4L, MT1E, MT2A, MX1, MYL9, NECTIN2, NFKBIA, NRP2, P4HB, PABPC1, PDIA3, PDK4, PDLIM1, PFN1, PGAM1, PKM, PLAT, PLK2, POSTN, PPIB, PPP1R15A, PRSS23, RAMP3, RAPGEF3, RASA4, RBP7, REX1BD, RHOB, RPL10, RPL27, RPL8, RPS29, RPS4Y1, RSBN1L, RSRP1, S100A11, S100A2, S100A4, S100A7, S100A8, S100A9, SCAND1, SCARB1, SELP, SERPINB4, SERTAD1, SGK1, SLC38A2, SLC6A6, SLCO2A1, SNCG, SNRPG, SPARC, SPARCL1, SRGN, STAB1, STMN1, SUB1, TAGLN, THBS1, TIMP3, TNFAIP3, TPM4, TXNDC17, TXNIP, UQCR11, VAPA, VCAN, VDAC1, VWA1, YBX1, ZFP36, ZFP36L1

Column: 12943_2021_1419_MOESM23_ESM.xlsx-C13_FB-3-Unnamed_0; 12943_2021_1419_MOESM23_ESM.xlsx-C13_FB-3-Gene
Caption: chemokines CCL17 and CCL18, LTB, and TMSB4X (Thymosin beta-4) compared to nonlesional MF (Table S**22**)  Additional file 23: Table S22
Genes (480): ABI3BP, ABRACL, ACKR4, ADAM33, ADAMDEC1, ADAMTS5, ADH1B, ADIRF, AHNAK, AHNAK2, AHR, AK1, ALDH16A1, ALDH3A2, ALDOA, ANGPTL1, ANKRD12, ANXA1, APELA, APLP2, APOD, ARF4, ARL6IP5, ARPC1B, ATF3, ATP5F1E, B2M, BLVRB, BMERB1, BPGM, BRD2, BST2, BTG2, C1QTNF1, C1QTNF7, CADM3, CAPS, CAV1, CAVIN3, CCDC80, CCL11, CCL19, CCL2, CCL26, CCL8, CCN5, CD44, CD47, CD59, CD68, CD74, CD81, CD82, CD9, CD99, CDKN1A, CES1, CFD, CFH, CFL1, CHN1, CILP, CKB, CLEC11A, CLEC2A, CLEC3B, CLSTN3, CLU, CNN3, COL12A1, COL14A1, COL15A1, COL16A1, COL18A1, COL1A1, COL1A2, COL4A1, COL4A2, COL5A2, COL5A3, COL6A3, COL6A5, COL6A6, COMP, COPS8, COX5A, CP, CPE, CPM, CPQ, CRABP1, CRABP2, CREB5, CRYAB, CSRNP1, CST3, CTHRC1, CTSB, CTSC, CTSS, CXCL1, CXCL14, CYBA, CYBRD1, CYP7B1, CYSLTR2, DAZAP2, DCLK1, DCTN1, DDAH2, DDIT3, DDX24, DEPP1, DIO2, DKK2, DKK3, DMKN, DNAJB1, DSP, DST, DUT, ECM2, EEF1A1, EEF1G, EFEMP1, EFEMP2, EID1, EIF3F, EIF4EBP3, EIF5A, ELN, ELOVL5, EMX2, ENG, ENO1, EPAS1, EPHB6, EPHX1, ETHE1, F10, F13A1, F2R, FABP5, FADS1, FAM114A1, FAM20A, FAP, FAT1, FBLN1, FBLN2, FCGRT, FCMR, FGF7, FHL1, FKBP1A, FMOD, FNDC1, FOS, FOSB, FRMD6, FSCN1, FST, FTH1, FTL, FTO, FXYD1, GADD45B, GADD45GIP1, GALNT16, GAS6, GGT5, GLDN, GMFG, GPM6B, GPNMB, GPR137, GREM2, GRN, GSDMD, GSN, GSTM2, GSTM5, GUCY1A1, HAPLN3, HCFC1R1, HIF1A, HLA-A, HLA-DPA1, HLA-DRA, HLA-F, HMGN1, HSP90AA1, HSP90AB1, HSPA1A, HSPA1B, HSPA5, HSPB3, HSPB7, HTRA1, HTRA3, ID2, ID3, IER3, IFI27, IFI44L, IFI6, IFITM2, IFT57, IGFBP5, IGFBP7, IKBIP, IL11RA, IL15RA, IL1R1, IL32, IL4I1, IQGAP2, ITGA1, ITGAV, ITIH5, ITM2B, JUN, KLF2, KLF4, KRT1, KRT10, KRT15, KRT16, KRT2, KRT6A, KRTDAP, LAMB1, LAMB2, LAMC3, LAP3, LBH, LDAF1, LDHA, LEPR, LGALS7, LGALS7B, LIMD2, LOXL2, LTBP4, LUC7L3, LUM, LY6E, MAFB, MAMDC2, MFAP2, MFAP4, MGP, MIF, MITF, MME, MMP14, MMP2, MPHOSPH8, MRPL41, MSC, MT-ND2, MT-ND3, MT-ND4L, MT-ND6, MT1E, MT2A, MX1, MYADM, MYDGF, MYH10, NAA10, NAMPT, NBL1, NEDD8, NFIC, NFIX, NFKBIA, NID2, NNMT, NPM1, NR3C1, NR4A1, NRP1, NUCKS1, NUMA1, NUPR1, OLFML3, OMD, OSR1, OSR2, OSTC, P4HB, PABPC1, PAG1, PAPPA, PAPSS2, PDE4D, PDGFD, PDGFRL, PDIA3, PDIA6, PDK4, PDLIM4, PDPN, PEBP1, PEMT, PERP, PFN1, PGAM1, PGK1, PGLS, PGRMC1, PHIP, PI16, PKM, PLAC9, PLSCR1, PLTP, PLXDC2, PNKD, POMP, POSTN, PPA1, PPDPF, PPP1CA, PPP1R15A, PRELID1, PRELP, PRR16, PRRX1, PRSS23, PSAP, PSD3, PSMA5, PSMB10, PSMB8, PSMB9, PSME2, PTGDS, PTGES, QPCT, RAB11FIP2, RAB13, RAI14, RALA, RANBP1, RASD1, RBFOX2, RBM3, RBP5, RBPJ, RCN1, RECK, REV3L, RGCC, RGS16, RHOB, RNASE4, RPL13, RPL23A, RPL27, RPL3, RPL37A, RPL39, RPL4, RPLP0, RPLP1, RPN1, RPS18, RPS2, RPS20, RPS27, RPS27L, RPS29, RPS4Y1, RSF1, RSRP1, S100A10, S100A2, S100A7, S100A8, S100A9, SARAF, SCAND1, SCARA5, SDCBP, SDF2L1, SEC61G, SELENOM, SELENOP, SELENOS, SELENOW, SERP1, SERPINE1, SERPINE2, SERTAD1, SFRP2, SGCA, SGCG, SGIP1, SLC16A3, SLC25A3, SLC25A5, SLC29A1, SLC39A8, SLIT3, SNAI1, SOCS3, SOD2, SOX4, SPHK1, SRGN, SRP14, SRSF11, SSC5D, SSPN, STEAP1, STEAP4, STMN2, SUB1, SUGCT, SURF4, SVEP1, SVIL, TAPBP, TCEA3, TCF12, TGFBI, TGFBR3, THBS2, THSD4, THY1, TIMP1, TIMP2, TIMP3, TKT, TMEM123, TMEM165, TMEM176A, TMEM176B, TMEM205, TMEM45A, TMEM50A, TMSB4X, TMT1A, TMTC2, TNC, TNFRSF11B, TNFRSF12A, TNFRSF21, TNXB, TPM4, TPPP3, TPT1, TSC22D3, TTR, TUBA1A, TUBB2A, TXNIP, TYMP, UBC, UBD, UBE2D3, UQCRFS1, VAMP5, VAT1, VCAM1, VDAC1, VIT, VMP1, WARS1, WIF1, WNT5A, XBP1, XG, ZFP36, ZFP36L1, ZFYVE21, ZNF106, ZNF704

Column: 12943_2021_1419_MOESM23_ESM.xlsx-C14_MFB-1-Unnamed_0; 12943_2021_1419_MOESM23_ESM.xlsx-C14_MFB-1-Gene
Caption: chemokines CCL17 and CCL18, LTB, and TMSB4X (Thymosin beta-4) compared to nonlesional MF (Table S**22**)  Additional file 23: Table S22
Genes (320): ACTA2, ACTB, ACTC1, ACTG2, ACTN1, ACTR3, ADAMTS1, ADAMTS4, AEBP1, ANXA2, ANXA5, AP2S1, APOD, ARHGDIB, ARL5B, ARPC3, ATF3, ATP1B2, ATP5F1E, ATP5MC3, ATP5MF, ATP5MK, AVPR1A, BAG3, BHLHE40, BRD2, BTG1, BTG2, C11orf96, C1R, C1S, CALR, CAVIN3, CCL17, CCL18, CCL19, CCL2, CCL26, CCL8, CCN2, CCNH, CCNL1, CD52, CD59, CD74, CDKN1A, CEBPD, CFL1, CH25H, CHD1, CIRBP, CNN3, COL12A1, COL14A1, COL18A1, COL1A1, COL1A2, COL3A1, COL4A1, COL4A2, COL5A2, COL6A1, COL6A2, COL6A3, COMT, COX5A, COX6B1, COX7B, COXFA4L2, CREM, CRIP1, CRISPLD2, CRYAB, CSRNP1, CST3, CSTB, CTSB, CTSC, CXCL12, CXCL2, CYBA, CYCS, DDIT3, DDIT4, DKK3, DMKN, DNAJA1, DNAJB1, DNAJB4, DNAJB9, DNAJC27, DSP, EEF1B2, EFNA1, EGR1, EIF4A3, EIF5, ELL2, EMP3, ENO1, FABP5, FAU, FEZ2, FHL1, FKBP1A, FMO3, FN1, FOSB, FSTL1, FTH1, FXYD5, GABARAPL1, GADD45B, GADD45GIP1, GEM, GGT5, GLA, GNG5, GRN, GTF2B, GZF1, H2AZ1, HLA-A, HLA-B, HLA-DPA1, HLA-DPB1, HLA-DQA1, HLA-DQB1, HLA-DRA, HLA-DRB1, HSP90AA1, HSP90AB1, HSPA1A, HSPA1B, HSPA8, HSPB6, HSPD1, HSPE1, HSPH1, IER2, IER3, IFI27L2, IFI6, IFRD1, IGFBP5, IGFBP6, IGFBP7, IL32, IL6, IRF1, ISG15, ITGA1, ITM2B, JMJD6, JUN, JUNB, KIAA0040, KLF10, KLF2, KRT1, KRT10, KRT15, KRT16, KRT2, KRT6A, LAMC1, LAP3, LGALS1, LGALS3BP, LIPA, LUC7L3, LY6E, LYZ, MACF1, MAFB, MAFF, MAP3K7CL, MAT2A, MFGE8, MIDN, MIF, MPHOSPH8, MRPL41, MT-ND3, MT-ND4L, MT1A, MT1M, MT1X, MYC, MYL12A, MYL12B, NAMPT, NEK1, NET1, NFE2L2, NFKBIA, NFKBIZ, NNMT, NR4A1, NR4A2, NR4A3, NRGN, NXT1, P4HB, PDK4, PDLIM1, PDLIM7, PFN1, PHLDB2, PKM, PLAC9, PLK2, PLPP1, PLPP3, PNRC1, POLR1H, POLR2L, POSTN, PPIB, PPP1R10, PPP1R14A, PPP1R15A, PRSS23, PSME2, PTP4A1, PTPRC, RAB3A, RAP1B, RASL11A, RBM8A, REL, RERGL, RGS16, RGS5, RNASE1, RPL10, RPL10A, RPL13A, RPL14, RPL18, RPL19, RPL5, RPL7, RPL7A, RPL8, RPL9, RPS20, RPS3, RPS3A, RPS4X, RPS5, RPS8, RSRP1, S100A10, S100A11, S100A13, S100A2, S100A4, S100A7, S100A8, S100A9, SDC2, SEC61G, SELENOK, SEPHS2, SERF2, SERPINB1, SERPINB4, SERPINE1, SERPINF1, SERTAD1, SERTAD3, SH3BGRL3, SLC2A3, SLFN11, SMDT1, SOCS3, SORBS2, SPARC, SRGN, STEAP4, SVIL, TAPBP, TENT5A, TENT5C, TFPI, TGFB1I1, TGFBI, THBS1, THY1, TIMP1, TIPARP, TM4SF1, TMED9, TMSB10, TMSB4X, TNC, TPM1, TPM3, TPM4, TSC22D1, TSPYL2, TUBB2A, TXNDC17, TYMP, TYROBP, UAP1, UBB, UBR1, UQCR10, UQCRFS1, VCL, VPS37B, WFDC1, ZFAND5, ZFP36, ZFP36L1, ZFP36L2, ZNF141, ZNF331

Column: 12943_2021_1419_MOESM23_ESM.xlsx-C15_TC-4-Unnamed_0; 12943_2021_1419_MOESM23_ESM.xlsx-C15_TC-4-Gene
Caption: chemokines CCL17 and CCL18, LTB, and TMSB4X (Thymosin beta-4) compared to nonlesional MF (Table S**22**)  Additional file 23: Table S22
Genes (528): ABHD14B, ABRACL, ACADVL, ACOT2, ACP1, ACTN4, ACY1, ADA, ADAM19, ADGRE1, ADGRE5, ADIRF, AEBP1, AHNAK, AICDA, AKAP13, AKR1A1, AKR1B1, AKR1C3, ALDOA, ALOX5AP, ANKRD12, ANKRD37, ANP32B, ANXA1, ANXA2, AP1M1, AP2B1, APEX1, APRT, AREG, ARL4C, ARL6IP1, ASF1B, ASPM, ASS1, ATAD2, ATF3, ATF5, ATP1A1, ATP1B1, ATP2B4, ATP5F1B, ATP5F1C, ATP5F1D, ATP5MC1, ATP5MJ, AZIN1, B2M, B3GNT2, BAG3, BRD2, BTG1, BTG2, BTG3, CADM1, CALR, CAMK1, CAPN2, CARHSP1, CAST, CBLB, CBR3, CCDC80, CCL3, CCL4, CCL5, CCR7, CCT4, CCT6A, CCT8, CD247, CD248, CD63, CD69, CD7, CD79A, CD83, CD8A, CD8B, CD9, CD96, CD99, CDCA4, CDCA7, CDHR3, CDK6, CDKN1A, CENPU, CHCHD2, CHRNA6, CIRBP, CLEC2B, CLIC1, CLK1, CLTA, CLU, CNBP, COA1, COCH, COL1A1, CORO1A, CORO1B, CPM, CPSF6, CREM, CRYAB, CRYBG1, CSRNP1, CST7, CSTB, CTHRC1, CTSL, CTSW, CXCL10, CXCL13, CXCL14, CYBA, CYTIP, DAP3, DBNL, DCN, DCTPP1, DDIT4, DDX3X, DDX3Y, DDX56, DLD, DMKN, DNAJA1, DNAJB1, DNPH1, DSC3, DSP, DST, DSTN, DUSP1, DUT, EEF1A1, EEF1D, EEF1G, EEF2, EIF3D, EIF3E, EIF3F, EIF5A, ELOB, EML4, EMP1, EMP3, ENO1, EPHX2, ERH, ESYT1, ETS2, EWSR1, EZR, FAM50A, FASLG, FBLN7, FBXO32, FEN1, FGFR1, FIBP, FKBP1A, FKBP8, FMC1, FOS, FOSB, FUS, FUT8, FYB1, G3BP2, GABARAPL1, GART, GATA3, GBP5, GEM, GIMAP4, GINS2, GLIPR1, GLUD1, GLUL, GNB2, GOT2, GPI, GPX4, GRK2, GSTP1, GTSF1, GZMA, GZMB, GZMH, GZMK, H1-1, H1-10, H1-3, H2AC13, H2AC21, H2AX, HACD1, HAUS4, HCST, HILPDA, HLA-A, HLA-B, HLA-C, HLA-DPA1, HLA-DRB1, HLA-DRB5, HMGN1, HMGN3, HNRNPA0, HNRNPA1, HNRNPC, HOPX, HRH2, HSPH1, HVCN1, ID2, IFI27, IFI6, IFITM1, IFITM2, IFITM3, IFNG, IGFL2, IKZF2, IL32, IMP3, IMPDH2, IQGAP1, ISCA2, ITM2B, ITM2C, JAK1, KCNN4, KDSR, KIR2DL1, KIR3DL2, KLF6, KLHDC3, KLHL42, KLRB1, KRT1, KRT10, KRT14, KRT15, KRT2, KRT5, KRT7, KRTCAP2, KRTDAP, LAT, LCP1, LDHA, LDHB, LDLR, LEF1, LGALS1, LGALS3, LGALS7, LGALS7B, LIMD2, LMNA, LRRN3, LSM7, LY6D, LY6E, LYPLA1, MACROH2A1, MAD2L1, MAGEF1, MAL, MAP1LC3B, MCL1, MCM2, MCM3, MCM5, MCM7, MDH1, MDH2, MDM2, METTL26, MGP, MGST3, MIF, MPZL3, MRPL20, MRPL4, MRPL52, MRPL57, MRPS24, MRPS34, MSN, MT-ATP6, MT-CYB, MT-ND4L, MT-ND6, MT1F, MTSS1, MX1, MYADM, MYH9, MYL12A, MYL12B, MYL6, MYO1F, NBAS, NBDY, NDUFA11, NDUFAB1, NDUFB6, NFE2L2, NFKBIA, NFKBIZ, NHERF1, NICOL1, NINJ2, NKG7, NME1, NME3, NMI, NPM1, NR4A1, NR4A2, NRROS, NSMCE1, NUBP2, NUDT21, NUPR1, NUTF2, OASL, OXA1L, PAGE5, PAICS, PASK, PCLAF, PCNA, PCSK1N, PDCD6, PDE4B, PEBP1, PERP, PFN1, PHB1, PHB2, PHLDA1, PHTF2, PIM2, PKIG, PKM, PKMYT1, PLEC, PLP2, PMPCB, POLD2, POLR2C, POLR2E, POLR2H, POLR2I, PPFIBP1, PPIA, PPP1CC, PPP1R15A, PPP4C, PRDM1, PRDX1, PRELID1, PRKRA, PRMT1, PRNP, PSMA2, PSMA6, PSMD7, PTBP1, PTHLH, PTMA, PTMS, PTP4A3, PTPRN2, RAB14, RALY, RANBP1, RBBP4, RBPJ, RCSD1, REL, RGCC, RGS1, RGS2, RHOH, RILPL2, RNF126, RNF213, RNPS1, RORA, RPA3, RPL13, RPL15, RPL23A, RPL27, RPL27A, RPL28, RPL4, RPL7, RPS17, RPS18, RPS2, RPS29, RPS4Y1, RPS6KB2, RSL1D1, RSRP1, S100A10, S100A11, S100A14, S100A4, S100A6, S100A7, S100A8, S100A9, SAMSN1, SATB2, SCAND1, SCCPDH, SDHAF3, SDHD, SEC11C, SELENOH, SELENOP, SELL, SEPHS2, SEPTIN1, SEPTIN6, SERTAD1, SFN, SH3BGRL3, SHISA5, SHMT2, SIRPG, SLBP, SLC25A6, SLC2A3, SLC38A2, SLC75A1, SMIM19, SMS, SNRNP25, SNRNP70, SNRPD3, SNRPF, SOD1, SORD, SOX4, SPAG9, SPINT2, SPNS1, SRP9, SRSF2, SRSF3, SRSF5, STARD3NL, STK17B, STMP1, STOM, SUB1, SUPT16H, SYNCRIP, SYNE2, SYTL3, TAGAP, TCF7, TENT5C, TESC, TESPA1, TFDP1, TGFBR2, TIAM1, TIMM13, TIMP1, TIPARP, TK1, TMEM14C, TMEM243, TMSB4X, TMX1, TMX4, TNFAIP3, TNFAIP8, TNFRSF1B, TNFRSF25, TNFRSF4, TNFSF14, TOB2, TOX, TPM4, TRAF3IP3, TRAT1, TRIR, TSC22D3, TUBB2A, TUFM, TXNL4A, TYMS, U2AF1, UBA2, UBB, UBE2D2, UBE2I, UBE2S, UNG, UQCRC2, VDAC1, VDAC3, VPS25, VPS37B, VRK1, YDJC, YPEL5, ZAP70, ZC3H12A, ZFP36, ZFP36L1, ZFP36L2, ZNF331, ZWINT, ZYX

Column: 12943_2021_1419_MOESM23_ESM.xlsx-C16_FB-4-Unnamed_0; 12943_2021_1419_MOESM23_ESM.xlsx-C16_FB-4-Gene
Caption: chemokines CCL17 and CCL18, LTB, and TMSB4X (Thymosin beta-4) compared to nonlesional MF (Table S**22**)  Additional file 23: Table S22
Genes (565): A2M, ABCA8, ABRACL, ACKR4, ACTB, ACTG1, ACTR3, ADH1B, ADIRF, ADM, AEBP1, AHCY, AHNAK, AHNAK2, AIF1, ALDH3A2, ALDOA, ANG, ANGPTL1, ANKRD11, ANKRD37, ANXA8, AP2S1, APCDD1, APP, APPL1, APRT, AQP3, AR, ARHGDIB, ARL6IP1, ARL6IP5, ARPC1B, ATF3, ATP5F1A, ATP5F1B, ATP5F1C, ATP5F1D, ATP5F1E, ATP5MC3, ATP5MG, B2M, BBX, BST2, BTG2, C1QA, C1QB, C1QC, C1QTNF1, C1R, CA2, CALD1, CALML3, CALML5, CALR, CASP14, CAST, CCDC146, CCDC186, CCDC80, CCDC82, CCL11, CCL13, CCL14, CCL17, CCL18, CCL19, CCL2, CCL21, CCL26, CCL27, CCN1, CCN5, CCND1, CCT3, CCT7, CD248, CD34, CD52, CD63, CD74, CD81, CD99, CDC42EP1, CDK2AP2, CEBPD, CES1, CFD, CFDP1, CFH, CFL1, CHRDL1, CIRSR, CKB, CLCA2, CLDN1, CLDN5, CLEC2A, CLEC3B, CLTA, COL14A1, COL16A1, COL1A1, COL1A2, COL3A1, COL6A3, COL6A5, COL6A6, COMP, CORO1A, COX5A, COX6A1, COX7B, COXFA4L2, CP, CPQ, CRIP1, CRTAP, CRYAB, CSTB, CTSB, CTSC, CTSK, CXCL1, CXCL12, CXCL14, CYBA, CYBRD1, CYCS, DAB2, DBN1, DCN, DDAH2, DDIT4, DDX17, DDX24, DDX39A, DDX5, DMKN, DNM1, DPT, DSC1, DSC2, DSC3, DSG1, DSG3, DST, DUSP2, EBNA1BP2, ECM2, EEF1B2, EEF1G, EGFR, EGR1, EID1, EIF2S1, EIF3M, EIF4A3, EIF5A, ELN, ENO1, EPAS1, EPHB6, EPHX1, ERLEC1, ETHE1, FABP5, FAM114A1, FAM180B, FBLN1, FBLN2, FBN1, FCGRT, FDFT1, FGFBP1, FGL2, FHL1, FILIP1L, FKBP1A, FKBP5, FKBP7, FOSB, FTL, FXYD1, GABARAP, GALNT16, GAPDH, GAS1, GAS6, GAS7, GDI2, GJB2, GLRX3, GMFG, GNAS, GOLGA2, GOLGB1, GPI, GPM6B, GPNMB, GSN, GSTM3, GSTM5, GSTP1, H1-4, HCFC1R1, HDLBP, HEBP1, HES1, HIF1A, HIGD1A, HLA-C, HLA-DMA, HLA-DPA1, HLA-DPB1, HLA-DQA1, HLA-DQB1, HLA-DRA, HLA-DRB1, HMGN3, HNRNPA1, HNRNPC, HNRNPF, HNRNPK, HNRNPM, HOPX, HP1BP3, HPRT1, HSPB1, HSPB2, HTRA1, ID1, ID2, IFI27, IFI44L, IFI6, IFITM1, IFITM3, IFRD1, IGFBP5, IGFL1, IL11RA, IL32, IL33, IMP3, IMPDH2, IRF1, ISG15, ITIH5, ITM2A, KITLG, KLF4, KLK11, KRT1, KRT10, KRT14, KRT15, KRT16, KRT17, KRT2, KRT5, KRT6A, KRT6B, KRT6C, LAD1, LAMA4, LAMB2, LAMP1, LAMTOR2, LAP3, LAPTM5, LCP1, LDAF1, LDB2, LDHA, LDHB, LEPR, LGALS1, LGALS3, LGALS3BP, LIPA, LMAN1, LMCD1, LONP2, LRP1, LTAP1, LTBP4, LTF, LUC7L3, LUM, LY6D, LY6E, LYPD3, LYPLA1, LYZ, LZIC, MAFB, MAMDC2, MAP1A, MAP1B, MATN2, MDH2, MDK, MFAP2, MFAP4, MGP, MGST3, MIF, MME, MMP14, MMP2, MPHOSPH8, MPZL2, MRC2, MRPL4, MRPS6, MS4A6A, MSN, MT-ATP8, MT-CO1, MT-ND4L, MT-ND5, MT1E, MT1G, MT2A, MTCH2, MX1, MXRA5, MYADM, MYDGF, N4BP2L2, NBL1, NFE2L2, NFIA, NFIC, NFIX, NFKBIA, NFKBIZ, NME1, NME2, NNMT, NOP16, NPM1, NT5E, NTRK2, NUCB2, NUCKS1, NUMA1, NUPR1, OAS1, OGN, OLFML1, OLFML2B, OLFML3, OMD, P4HB, PABPC1, PAM, PCOLCE, PDGFRB, PDGFRL, PDLIM1, PDPN, PDZK1IP1, PEBP1, PECAM1, PER3, PFN1, PGAM1, PGK1, PGRMC1, PHLDA2, PI16, PKM, PLAC9, PLP2, PLSCR4, PNISR, PNKD, POMP, POSTN, PPA1, PPDPF, PPIA, PPL, PPP1CA, PPP1R10, PPP2R1A, PPP4C, PPT1, PRELP, PRRX1, PRSS3, PSAP, PSME3, PTGFR, PTMS, PTN, PTPRCAP, RAB7A, RAC2, RALA, RAN, RASD1, RBM3, REXO2, RFC1, RGS5, RNASE4, RORA, RPL10, RPL12, RPL13, RPL13A, RPL23A, RPL27, RPL3, RPL4, RPLP0, RPN1, RPS20, RPS27L, RPS8, RSBN1L, RSF1, RSRC2, S100A10, S100A11, S100A14, S100A16, S100A2, S100A6, S100A7, S100A8, S100A9, SAA1, SAT1, SBSN, SCARA5, SEC62, SELENBP1, SELENOM, SELENOP, SELENOW, SEPTIN7, SERPINB1, SERPINB13, SERPINB2, SERPINB3, SERPINB4, SERPINE1, SERPING1, SERTAD1, SFN, SFRP2, SGCA, SGK1, SKP1, SLC25A3, SLC25A36, SLC25A5, SLC29A1, SLC39A8, SLC5A3, SLIRP, SLIT3, SLPI, SMAD5, SMARCC2, SMDT1, SNRPF, SNX29, SNX6, SOD1, SOD2, SON, SOX4, SPINT2, SPRR1B, SPRY1, SPTBN1, SPTSSA, SQOR, SRGN, SRPX, SRSF2, SRSF3, SSPN, STEAP4, STMN1, SUB1, SVIL, SYNE1, SYNGR2, SYPL1, TAGLN2, TAX1BP1, TCEA1, TCEAL4, TCF25, TCF4, TCF7L2, TENT5A, TGFBI, TGFBR3, THBS2, THEM5, THOC3, TIMM13, TIMP2, TIMP3, TIPARP, TKT, TM4SF1, TMED4, TMEM45A, TMEM9, TMEM98, TMSB4X, TNC, TNFAIP6, TNFRSF12A, TNXB, TOB2, TPI1, TPM3, TPM4, TPPP3, TPT1, TTC3, TUBA1A, TUBA1B, TUBA1C, TUBA4A, TUBB2A, TUT4, TXN, TXNDC17, TXNIP, TYMP, TYROBP, UBB, UBD, UBTF, UBXN4, UQCRC1, UQCRFS1, UQCRH, VAMP8, VASN, VCAN, VCP, VDAC1, VDAC2, VIM, VPS36, WASF2, WDR1, XAF1, XG, YBX1, YWHAQ, ZBTB20, ZFP36L2, ZRANB2

Column: 12943_2021_1419_MOESM23_ESM.xlsx-C17_LEC-Unnamed_0; 12943_2021_1419_MOESM23_ESM.xlsx-C17_LEC-Gene
Caption: chemokines CCL17 and CCL18, LTB, and TMSB4X (Thymosin beta-4) compared to nonlesional MF (Table S**22**)  Additional file 23: Table S22
Genes (217): ABI3BP, ABRACL, ACKR1, ADD3, ADGRL4, ADIRF, ADRB2, AHNAK, AIF1, AKAP12, AKR1C1, AKR1C2, AP2S1, APOD, APOE, AQP1, AQP3, ARHGDIB, ARL4A, ARL6IP1, ATF3, ATP5F1D, B2M, BGN, BPTF, BST2, BTG2, C1QA, C1QB, C1QC, C1R, C1S, C1orf21, CALD1, CALML3, CALR, CARHSP1, CAV1, CAVIN2, CAVIN3, CCDC80, CCL17, CCL18, CCL19, CCL21, CD34, CD52, CD68, CD74, CD9, CDKN1A, CEBPD, CHRDL1, COL1A2, COL3A1, COL4A1, COL4A2, COL6A1, COL6A2, COL6A3, COMP, CORO1A, COX5A, CSTB, CTSB, CTSC, CTSS, CYBA, DCN, DDIT3, DKK3, DMKN, DSP, ECSCR, EDNRB, EFNA1, EMP3, ENG, ENO1, EPB41L2, EPHX1, FABP4, FGL2, FKBP1A, FMOD, FXYD6, GAS6, GBP4, GIMAP7, GIMAP8, GNAS, GNG11, GPM6A, GUCY1A1, HAPLN3, HLA-DMA, HLA-DPA1, HLA-DPB1, HLA-DQA1, HLA-DQB1, HLA-DRA, HLA-DRB1, HLA-E, HS3ST1, HSP90AB1, HSPA5, HSPG2, IFI6, IFITM1, ISG20, KLF4, KLHL4, KRT1, KRT10, KRT15, KRT16, KRT2, KRT6A, LAP3, LDHA, LDHB, LGMN, LITAF, LMO2, LY6E, LYVE1, LYZ, MCTP1, MDK, MFGE8, MGP, MMRN1, MRPL41, MT-ND3, MT-ND4L, MT-ND5, MT2A, MVP, MYL9, MYOF, NFKBIA, NFKBIZ, NRP2, NUPR1, P4HB, PABPC1, PACSIN2, PCOLCE, PDE1A, PDIA4, PFN1, PKHD1L1, PKM, PLAAT4, PLAC9, PLPP1, PLSCR4, PLTP, PLVAP, POMP, POSTN, PPFIBP1, PPIB, PTGDS, PTMS, RAC2, RAMP2, RASSF9, RNASE1, RPL10, RPL8, RPLP1, RSBN1L, S100A10, S100A11, S100A2, S100A4, S100A7, S100A8, S100A9, SCNN1B, SDF2L1, SELENOM, SERPINB4, SERPINF1, SERPINH1, SERTAD1, SNCG, SOD2, SON, SPARC, SPARCL1, SPRY1, SRGN, SRSF2, SSR3, SYNE1, SYNM, TAGLN, TAGLN2, TAP1, TAPBP, TFF3, TFPI, THY1, TIMP1, TIMP3, TMEM45A, TNC, TPPP3, TXNIP, TYMP, TYROBP, UBD, UCP2, VAMP8, VCAN
